Paper: PMC5908809 (part 1 of 2)
Source: Rummagene, which extracts columns of genes from supplementary tables. Genes are given as human symbols even where the study used another organism, and not in the table's order.

Column: 41467_2018_3987_MOESM7_ESM.xlsx-Oncodrive-fm_ANKL-Supplementary_Data_4_MutSigCV_and_OncodriveFM_analyses_of_identified_mutations_in_ANKL_and_NKTCL
Caption: In addition to JAK-STAT aberrations, gain-of-function mutations in the RAS-MAPK pathway genes occurred in 3/1**4**  Supplementary Data 4
Genes (354): A2M, ABCA13, ABCA6, ACADS, ACAN, ACSBG2, ADAM17, ADAM2, ADCY2, ADCY7, ADGRA3, AGAP4, AHNAK2, AKR1B15, ALG10B, ANK2, ANK3, ANKRD11, ANKRD26, ARAP2, ARID2, ATP9A, ATR, AUTS2, AXIN1, BAHCC1, BCOR, BRAT1, BRCA2, BRSK2, C1S, C2CD3, C9orf72, CACNA1A, CACNA1B, CACNA1C, CACNA1D, CADM3, CAMTA1, CCDC141, CCDC39, CCDC80, CD109, CELSR1, CELSR2, CEP112, CEP170B, CEP192, CEP290, CFAP46, CFTR, CHD7, CHML, CIMAP1D, CLCA4, CNTNAP3B, COL18A1, COLQ, CPSF1, CR1, CRYBG2, CRYBG3, CSMD2, CUL4B, DDX3X, DEPTOR, DGKQ, DHRS1, DHX34, DLG5, DMD, DNAH1, DNAH10, DNAH11, DNAH14, DNAH2, DNAH3, DNAH7, DNAH9, DNAI7, DNHD1, DOCK4, DSCAML1, DSP, DST, DUX4, EIF4G1, EP400, EPHA5, EPPK1, ERVFRD-1, ETNK1, FANCI, FAT1, FAT2, FAT3, FBN1, FDXACB1, FER1L5, FHDC1, FHOD3, FILIP1L, FLNC, FN1, FOCAD, FRAS1, FREM2, FSIP2, GALNT16, GAS2L2, GCC2, GCFC2, GCN1, GFRA2, GIPR, GOLGA2, GOLGA6L6, GRIN2C, GRM5, GRM7, GTF3C1, GYS1, HEATR6, HERC1, HIPK4, HIVEP3, HLTF, HMCN2, HRNR, HSPG2, IGFN1, INA, INTS10, IQGAP1, IRS1, ITGA10, KARS1, KDM5A, KIAA1549, KIAA1671, KIF26B, KMT2D, KMT2E, KRTAP9-7, LAMC3, LILRA1, LILRA6, LILRB2, LMO7, LPA, LRATD2, LRP5, LRRC37B, LRRC56, LRRC74A, LRRIQ4, LRTM3, MAGEA1, MAMDC4, MAP2, MAPK7, MAST4, MKI67, MROH2B, MROH5, MST1, MST1R, MTUS2, MUC12, MUC16, MUC17, MUC2, MUC21, MUC22, MUC3A, MUC4, MUC5AC, MUC5B, MUC6, MYBPC2, MYH1, MYH10, MYH9, MYO15A, MYO16, MYO18B, MYO3A, MYO7A, MYO7B, MYO9A, NAV2, NAV3, NBAS, NBEAL1, NBPF4, NCAM2, NEB, NFAT5, NFATC2, NINL, NOTCH3, NR5A2, NTSR1, NYNRIN, OBSCN, OR2B2, OR3A2, OR4K5, OSCAR, OXR1, P3H2, PAPPA, PARP10, PCDH15, PCDHA1, PCDHGA10, PCDHGB1, PCLO, PDE8A, PI4KA, PIEZO1, PIK3C2A, PIK3C2G, PKD1, PKHD1L1, PLBD2, PLEC, PLEKHG4B, PNMA6A, POLE, POTEB3, PPARGC1B, PPP2R3A, PRAMEF15, PRDM10, PRG4, PTCH1, RABL6, RAPGEF1, RASGRP4, REXO1, RGS14, RHBDF2, RNF213, ROR2, RP1L1, RPGRIP1L, RPRD2, RPTN, RREB1, RRP12, RTL1, RTP1, RYR3, SAAL1, SALL2, SCAF4, SEC16A, SEMA3G, SEMA4G, SEMA5A, SETBP1, SETD1A, SHANK2, SHROOM3, SIGLEC11, SIK3, SLC1A2, SLC22A6, SLC2A6, SLC35F4, SLC8A2, SLC9A5, SLX4, SORBS2, SOX1, SPDYE6, SPOCD1, SPTBN1, SPTBN5, SRCAP, SRGAP2B, SRRM2, STAT3, SUPT20H, SUPT5H, SVEP1, SYNE1, SYNE2, SYNPO2, TAAR6, TACC2, TACC3, TAS1R1, TCF20, TCF3, TDRD1, TDRD6, TECPR2, TECTA, TENM4, TERT, TG, THSD7A, TJP1, TLN2, TLR3, TMCO6, TMEM268, TNN, TNS3, TPTE, TRPM2, TRPM4, TRRAP, TSC2, TSPO2, TSSC4, TTLL5, TTN, TULP4, TXNDC11, UACA, UBA7, UBR4, UNC80, URB2, USH2A, UTS2B, VCAN, WDFY4, WNK2, XIRP1, XIRP2, XRN1, ZBTB4, ZEB1, ZFHX3, ZFHX4, ZNF182, ZNF225, ZNF286A, ZNF44, ZNF479, ZNF521, ZNF559, ZNF587, ZNF608, ZNF658, ZNF676, ZNF714, ZNF845, ZRANB3, ZWILCH

Column: 41467_2018_3987_MOESM7_ESM.xlsx-Oncodrive-fm_NKTCL-Gene
Caption: In addition to JAK-STAT aberrations, gain-of-function mutations in the RAS-MAPK pathway genes occurred in 3/1**4**  Supplementary Data 4
Genes (205): ABCC10, ABI3BP, ADGRA3, ADGRB3, ADGRL3, ADGRV1, AGAP6, AGAP9, AHNAK, AHNAK2, ALDH3B1, ALMS1, ALPK2, ANK3, ANKRD36, ARHGAP29, ARHGEF5, ARID1A, ASH1L, ASPM, ASXL3, BAZ1B, BCOR, BRINP1, CAMSAP2, CD163L1, CHD9, CHPF2, CLCC1, CMYA5, CNTN5, CNTN6, CNTNAP3, CNTNAP3B, COL11A1, CPS1, CSMD1, CSNK2A3, CSTA, CTAGE9, CTNND2, DBR1, DCC, DDX3X, DMBT1, DNAH11, DNAH12, DNAH5, DOCK3, DROSHA, DSCAM, DST, DYNC2H1, EP300, EPHA6, ERBB3, ERCC6, EYS, F5, FAM47C, FAT1, FAT2, FAT3, FAT4, FKBP15, FLG, FREM3, FRY, FSIP2, GALNT13, GOLGA6L10, HCAR2, HERC1, HIVEP2, HMCN1, HRNR, IFNA4, IGFN1, IMPG2, IQCN, IRS4, ITFG1, KMT2C, KMT2D, KRT8, KRTAP9-4, LRIG3, LRP1B, LRP2, LRRC37A3, LRRC7, LRRIQ1, MACF1, MAGEC1, MAST4, MDC1, MED23, MEIOC, MGA, MGAM, MKI67, MON2, MPDZ, MSN, MUC12, MUC16, MUC17, MUC21, MUC22, MUC3A, MUC4, MUC5AC, MUC5B, MUC6, MUCL3, MYH1, MYH3, MYOF, NAV3, NBPF11, NBPF12, NBPF15, NBPF3, NBPF8, NBPF9, NCK1, NEB, NPIPB6, NRG1, NSD1, NSMAF, OR11H2, OR13C2, OR1L4, OR2L3, OR5B2, OVCH1, PABPC3, PARN, PCDH10, PCDH15, PCLO, PKDREJ, PLIN4, POTEB3, POTEE, POTEG, POTEH, PRAMEF15, PRAMEF2, PRAMEF4, PRAMEF6, PRB2, PRG4, PRRC2A, PSG2, PTPN13, PTPRZ1, RELN, RIMS1, ROBO1, RP1L1, RPTN, RYR3, SAMD9, SCN3A, SEC61A2, SLC24A5, SLC8A1, SLITRK3, SON, SPATA31A1, SPATA31A6, SPATA31C1, SPATA31H1, SPECC1, SPHKAP, SRRM5, STAT3, SVEP1, SYNE1, THSD7A, TMC1, TNFSF9, TP53, TRIOBP, TRPM3, TTN, TUBGCP6, TXNDC2, UHRF2, USP17L2, VCAN, VPS13D, WDFY3, ZAN, ZEB2, ZFHX3, ZFHX4, ZNF318, ZNF385B, ZNF483, ZNF804B, ZNF98, ZNG1E

Column: 41467_2018_3987_MOESM9_ESM.xlsx-Targeted_sequencing_gene_panel-Gene
Caption: next-generation sequencing mimicked that of primary ANKL and NKTCL (Supplementary Fig. 4a, Supplementary Data **6**)  Supplementary Data 6
Genes (569): ABCC6, ABI1, ABL1, ABL2, ACKR3, ACSL3, ACSL6, AFDN, AFF1, AFF3, AFF4, AIP, AKAP9, AKT1, AKT2, AKT3, ALDH2, ALK, AMER1, APC, AR, ARHGAP26, ARHGEF12, ARID1A, ARID1B, ARID2, ARID3A, ARID3B, ARID4A, ARID4B, ARID5A, ARID5B, ARNT, ASPSCR1, ASXL1, ATF1, ATIC, ATM, ATR, ATRX, AURKA, AXIN2, BAP1, BCL10, BCL11A, BCL11B, BCL2, BCL3, BCL6, BCL7A, BCL9, BCOR, BCR, BIRC3, BLID, BLM, BMPR1A, BRAF, BRCA1, BRCA2, BRD3, BRD4, BRIP1, BTG1, BUB1B, CANT1, CARD11, CARS1, CBFA2T3, CBFB, CBL, CBLB, CBLC, CCDC6, CCNB1IP1, CCND1, CCND2, CCND3, CCNE1, CD274, CD74, CD79A, CD79B, CDC73, CDH1, CDH11, CDH6, CDK12, CDK2AP2, CDK4, CDK6, CDK8, CDKN1A, CDKN1B, CDKN2A, CDKN2B, CDKN2C, CDKN2D, CDX2, CEBPA, CEP43, CHCHD7, CHD5, CHD6, CHEK1, CHEK2, CHIC2, CHN1, CIC, CIITA, CLP1, CLTC, CLTCL1, CMC4, CNBP, CNTRL, COL1A1, COX6C, CREB1, CREB3L1, CREB3L2, CREBBP, CRKL, CRLF2, CRTC1, CRTC3, CSF1R, CTNNB1, CYLD, CYP1B1, DAXX, DDB2, DDIT3, DDX10, DDX5, DDX6, DEK, DICER1, DNMT3A, DUX4, EBF1, EGFR, EIF4A2, ELAC2, ELF4, ELK4, ELL, ELN, EML4, EP300, EPCAM, EPHA10, EPHA3, EPHA5, EPHA6, EPHB6, EPS15, ERBB2, ERBB3, ERBB4, ERC1, ERCC1, ERCC2, ERCC3, ERCC4, ERCC5, ERG, ETV1, ETV4, ETV5, ETV6, EWSR1, EXT1, EXT2, EZH2, FANCA, FANCC, FANCD2, FANCE, FANCF, FANCG, FAS, FBXO11, FBXW7, FCGR2B, FCRL4, FEV, FGF23, FGFR1, FGFR2, FGFR3, FGFR4, FH, FHIT, FHL1, FIP1L1, FKBP1B, FKBP9, FLCN, FLI1, FLT1, FLT3, FLT4, FNBP1, FOLR1, FOXC1, FOXL2, FOXO1, FOXO3, FOXO4, FOXP1, FSTL3, FUBP1, FUS, GALNT3, GAS7, GATA1, GATA2, GATA3, GLMN, GMPS, GNA11, GNAQ, GNAS, GOLGA5, GOPC, GPC3, GPHN, GSTM1, GUCY1A2, H4C9, HECW1, HERPUD1, HEY1, HIP1, HLF, HMGA1, HMGA2, HNF1A, HNRNPA2B1, HOOK3, HOXA11, HOXA13, HOXA9, HOXC11, HOXC13, HOXD11, HOXD13, HRAS, HSD17B3, HSD3B2, HSP90AA1, HSP90AB1, IDH1, IDH2, IGF1R, IKBKE, IKZF1, IL2, IL21R, IL6ST, IL7R, IRF4, ITK, JAK1, JAK2, JAK3, JAZF1, JUN, KAT6A, KAT6B, KDM5A, KDM5C, KDM6A, KDR, KDSR, KEAP1, KIAA1549, KIF1B, KIT, KL, KLF6, KLK2, KMT2A, KMT2C, KNL1, KRAS, KRT17, KTN1, LASP1, LCK, LCP1, LHFPL6, LIFR, LMO1, LMO2, LPP, LRP5, LTBP2, LTBP3, LYL1, MAD2L1BP, MAF, MAFB, MALT1, MAML2, MAP2K1, MAP2K2, MAP2K4, MAP3K1, MAP3K8, MAX, MC1R, MCL1, MDM2, MDM4, MECOM, MED12, MEN1, MET, MITF, MLF1, MLH1, MLLT1, MLLT10, MLLT11, MLLT3, MLLT6, MN1, MNX1, MPL, MRE11, MRTFA, MSH2, MSH6, MSI2, MSN, MTCP1, MTOR, MTUS2, MUC1, MUTYH, MYB, MYC, MYCL, MYCN, MYD88, MYH11, MYH9, MYOC, NACA, NBN, NCKIPSD, NCOA1, NCOA2, NCOA4, NDRG1, NF1, NF2, NFE2L2, NFIB, NFKB2, NIN, NKX2-1, NONO, NOTCH1, NOTCH2, NOTCH3, NOTCH4, NPM1, NR4A3, NRAS, NSD1, NSD2, NSD3, NTRK1, NTRK2, NTRK3, NUMA1, NUP214, NUP98, NUTM1, NUTM2A, NUTM2B, OLIG2, OMD, OPTN, P2RY8, PAFAH1B2, PAK5, PALB2, PALLD, PATZ1, PAX2, PAX3, PAX5, PAX6, PAX7, PAX8, PBRM1, PBX1, PCM1, PCSK7, PDCD1LG2, PDE4DIP, PDGFB, PDGFRA, PDGFRB, PDPK1, PER1, PHF6, PHOX2B, PICALM, PIK3CA, PIK3R1, PIM1, PLAG1, PLK1, PML, PMS1, PMS2, POU2AF1, POU5F1, PPARG, PPP2R1A, PRCC, PRDM1, PRDM16, PRF1, PRKAR1A, PRKDC, PRRX1, PSIP1, PTCH1, PTEN, PTK2, PTK2B, PTPN11, PTPRD, RABEP1, RAD51B, RAF1, RALGDS, RANBP17, RAP1GDS1, RARA, RB1, RBM15, RECQL4, REL, RET, RHOH, RICTOR, RMI2, RNASEL, ROS1, RPL22, RPN1, RPTOR, RRM1, RUNX1, RUNX1T1, SARDH, SBDS, SDHAF2, SDHB, SDHC, SDHD, SET, SETD2, SETDB1, SF3B1, SF3B2, SFPQ, SH3GL1, SLC45A3, SMAD2, SMAD3, SMAD4, SMARCA4, SMARCB1, SMO, SNX29, SOCS1, SOX2, SPECC1, SPEN, SRC, SRD5A2, SRGAP3, SRSF2, SRSF3, SS18, SS18L1, SSX1, SSX2, SSX4, STAT3, STIL, STK11, STX11, STXBP2, SUFU, SUZ12, SYK, TAF15, TAL1, TAL2, TCEA1, TCF12, TCF3, TCF4, TCF7L2, TCL1A, TENT5C, TERT, TET1, TET2, TFE3, TFEB, TFG, TFPT, TFRC, TGFBR2, THRAP3, TLX1, TLX3, TMEM127, TMPRSS2, TNFAIP3, TNFRSF14, TNFRSF17, TOP1, TOP2A, TP53, TPM3, TPM4, TPR, TRIM24, TRIM27, TRIM33, TRIP11, TSC1, TSC2, TSHR, TTL, TYK2, U2AF1, UNC13D, USP6, UTY, VHL, VTI1A, WAS, WDR36, WIF1, WRN, WT1, XPA, XPC, XPO1, YWHAE, ZBTB16, ZMYM2, ZNF331, ZNF384, ZNF521, ZNF668, ZRSR2

Column: 41467_2018_3987_MOESM9_ESM.xlsx-DERL-7-Gene
Caption: next-generation sequencing mimicked that of primary ANKL and NKTCL (Supplementary Fig. 4a, Supplementary Data **6**)  Supplementary Data 6
Genes (21): APOL4, ARL13B, CAAP1, G3BP2, H3C2, HLA-G, KNOP1, MPRIP, NACA2, NBPF8, NIPA2, PARG, SKIL, SLC16A4, STAT5B, TBC1D23, TM9SF3, YTHDC2, ZC3H13, ZNF292, ZNF816

Column: 41467_2018_3987_MOESM9_ESM.xlsx-IMC-1-Gene
Caption: next-generation sequencing mimicked that of primary ANKL and NKTCL (Supplementary Fig. 4a, Supplementary Data **6**)  Supplementary Data 6
Genes (24): CD58, CENPQ, CIRSR, DDX3X, DGKE, FAS, FRG1, HIRIP3, HLA-G, IDH1, LNPK, MGA, MPRIP, MRE11, NACA2, PARG, PRIM2, SEC24A, SLC16A4, SMG9, SRFBP1, TM9SF3, TP53, TRIM59

Column: 41467_2018_3987_MOESM9_ESM.xlsx-KAI3-Gene
Caption: next-generation sequencing mimicked that of primary ANKL and NKTCL (Supplementary Fig. 4a, Supplementary Data **6**)  Supplementary Data 6
Genes (24): CCND1, CCZ1, CLMN, GPATCH4, HDAC1, HLA-G, MIS18BP1, MPRIP, NACA2, NBPF11, NIPA2, NOLC1, NOP58, PDPK1, PRDM1, RPL14, SNX10, SNX25, SPEN, TM9SF3, TRIM59, UIMC1, ZNF514, ZNF675

Column: 41467_2018_3987_MOESM9_ESM.xlsx-KHYG-1-Gene
Caption: next-generation sequencing mimicked that of primary ANKL and NKTCL (Supplementary Fig. 4a, Supplementary Data **6**)  Supplementary Data 6
Genes (27): ANKRD11, ANLN, ATP6V1G1, BIRC2, CCNB1, FAM228B, FBXW7, FRG1, KDM6A, KLHL9, KRAS, MPRIP, N4BP2, NACA2, NIPA2, NR2C2, PARG, PDE4DIP, SLC16A4, SNAPC3, TM9SF3, TP53, TRIM59, TTLL3, TYK2, ZNF776, ZNHIT3

Column: 41467_2018_3987_MOESM9_ESM.xlsx-NK-92-Gene
Caption: next-generation sequencing mimicked that of primary ANKL and NKTCL (Supplementary Fig. 4a, Supplementary Data **6**)  Supplementary Data 6
Genes (33): ANGEL2, APOL4, ARL13B, BCOR, CENPQ, CEP152, CIITA, CNST, ENOX2, FBXW7, GOLGA8N, KMT2C, KMT2D, KNOP1, LNPK, NACA2, NOLC1, NR2C2, PARP14, PCM1, PDE4DIP, PHF20L1, PRDM1, PTCH1, RANBP2, SMAP2, SNX25, SPEN, STRADA, TAS2R31, TP53, TRIM59, ZNF292

Column: 41467_2018_3987_MOESM9_ESM.xlsx-NK-YS-Gene
Caption: next-generation sequencing mimicked that of primary ANKL and NKTCL (Supplementary Fig. 4a, Supplementary Data **6**)  Supplementary Data 6
Genes (31): BRD2, CDKN2A, CIITA, CNTRL, ELL, ESF1, FAM228B, HLA-G, INTS5, KIF27, LRRC23, MPRIP, MST1, NAA15, NACA2, OSBPL1A, PARG, PIH1D1, PIK3CA, PRIM2, PRKAG1, RAD50, RANBP17, RPL14, SERPINB13, SNX25, STAT3, TLK2, ZNF17, ZNF273, ZUP1

Column: 41467_2018_3987_MOESM9_ESM.xlsx-NKL-Gene
Caption: next-generation sequencing mimicked that of primary ANKL and NKTCL (Supplementary Fig. 4a, Supplementary Data **6**)  Supplementary Data 6
Genes (26): APOL4, CAB39L, CD58, CHST11, DDX3X, EAPP, FAS, FOXN2, HLA-G, IDH1, KANSL1L, MPRIP, NACA2, NBPF8, NR2C2, PARG, PDE4DIP, PDS5B, PRIM2, SLC9D1, TDRKH, TM9SF3, TNFAIP3, TP53, VEZF1, ZFYVE16

Column: 41467_2018_3987_MOESM9_ESM.xlsx-SNK-6-Gene
Caption: next-generation sequencing mimicked that of primary ANKL and NKTCL (Supplementary Fig. 4a, Supplementary Data **6**)  Supplementary Data 6
Genes (20): AKAP9, CASP8, CCZ1B, DCLRE1C, ETAA1, FAM228B, HLA-DRB1, HLA-G, KDM5C, MPRIP, MSH6, NACA2, NIPBL, NR2C2, PARG, SOX2, STAT3, TCF25, TRIM59, ZNG1F

Column: 41467_2018_3987_MOESM9_ESM.xlsx-YT-Gene
Caption: next-generation sequencing mimicked that of primary ANKL and NKTCL (Supplementary Fig. 4a, Supplementary Data **6**)  Supplementary Data 6
Genes (28): ARID4A, BPGM, CEP290, DCLRE1C, EIF5B, FLOT2, HLA-G, KDM5C, KIAA0040, MLH3, MPRIP, MSN, MYO9A, NACA2, NIPA2, PAFAH1B2, PDE4DIP, PHF20L1, PNISR, SF3B1, STAT3, THOC3, TM9SF3, TRAPPC10, TRIM59, TYW1B, USP45, ZNF224

Column: 41467_2018_3987_MOESM6_ESM.xlsx-NKTCL_L01-Gene
Caption: four T-cell prolymphocytic leukemia (T-PLL) patients using identical methods (Supplementary Fig. 1, Supplementary Data **3**)  Supplementary Data 3
Genes (185): ADAM21, ADD2, ADGRB3, ADGRG4, AFM, AHCTF1, AKAP4, ANGPTL1, ANKIB1, ANKRD11, ANKRD44, ANP32E, APBB1IP, APTX, ARFGEF1, ARHGEF10, ART4, ASXL3, ATF3, BABAM2, BCL6, BIRC6, BMP5, CAMSAP2, CCDC171, CD209, CDKL5, CEP104, CEP112, CFAP299, CHD8, CHST10, CLCC1, CNTN6, CNTNAP3B, COL3A1, COL6A3, CSF2RA, CSPG4, CTTNBP2, CUL5, DDX10, DISP1, DNAAF9, DNAH11, DOK1, DSCAM, EIF2AK3, ENPP2, EPB41, EPHA6, ERCC6, F5, FAM120A, FAM135B, FAT3, FAT4, FREM3, FRY, FSIP2, GGNBP2, GLIS3, GXYLT2, HDX, HHIPL2, HIVEP1, HOATZ, HOXA13, HSD3B1, IBTK, INHBA, ITFG1, KAT6A, KCNK10, KCNQ3, KCTD9, KIAA2012, KICS2, KIF21A, KLB, KRT8, KRTAP19-1, KRTAP19-6, L1TD1, LANCL1, LDB2, LHFPL1, LIN7B, LMCD1, LOXL2, LRRIQ1, LYST, MACF1, MAGEA12, MAGEC1, MAGI1, MAMSTR, MAP2K1, MAST4, MBOAT2, MEP1B, METTL23, MGAT2, MMRN1, MPDZ, MUC12, MUC16, MUC17, MUC5AC, MUCL3, MYBPC3, MYH3, NBPF1, NBPF12, NDC1, NHS, NR2C2, NSD3, OR10K2, OR11H2, OR6C75, OS9, OXR1, PACSIN2, PALLD, PARN, PCDHA8, PGA3, PITPNM3, PLA2G4A, PON3, POTEG, POTEH, POTEM, PREPL, PRG2, PRTFDC1, REST, RGPD4, RGS7, RIMS1, RNF17, RP1L1, RPTN, RRAS2, SACM1L, SAMD9, SARAF, SERPINE2, SHPRH, SLC38A4, SNAP25, SORBS2, SP140L, SPATA31A1, SPATA31A6, SPHKAP, ST3GAL6, STAB2, TAS2R43, TBC1D22A, TBX18, THSD7A, TIMD4, TINF2, TP53, TRIOBP, TRPM3, TRPM7, TTC16, TTC32, TTN, TUBA4A, USO1, UTP14C, VIPR2, VPS13A, XKR4, ZC3H11D, ZEB2, ZFHX4, ZNF248, ZNF33A, ZNF791, ZNF827

Column: 41467_2018_3987_MOESM6_ESM.xlsx-NKTCL_L02-Gene
Caption: four T-cell prolymphocytic leukemia (T-PLL) patients using identical methods (Supplementary Fig. 1, Supplementary Data **3**)  Supplementary Data 3
Genes (61): ADAM29, ADGRV1, ANGPT1, ANKRD36, ASXL3, ATP1A4, BICD1, BTNL3, CCDC180, CLCN5, CYP2A7, DSG3, EP300, EPHA6, ERBB3, FAT4, FLG, GARIN6, HGS, HRNR, HSP90AB1, ITGA8, JUN, MEGF8, MND1, MOS, MRE11, MUC12, MUC4, MYH15, NCAM2, NPIPB6, NSD1, P4HA3, PARD6B, PATJ, PIGY, PLIN4, PPIG, PPM1G, PPP1R9A, PRAMEF2, PRXL2A, RYR1, SCN4B, SEMA4D, SH3BP5, SLC30A8, SLC4A5, TAS2R30, TCEAL4, TMEM117, TMEM202, TRPC4, TRRAP, TTN, VCAN, VCX3A, XDH, ZNF84, ZNF880

Column: 41467_2018_3987_MOESM6_ESM.xlsx-NKTCL_L03-Gene
Caption: four T-cell prolymphocytic leukemia (T-PLL) patients using identical methods (Supplementary Fig. 1, Supplementary Data **3**)  Supplementary Data 3
Genes (34): ADGRA3, ADGRL4, ATP8B3, CAVIN1, CHPF2, COL17A1, COL8A1, HRNR, KCNJ5, KDM2A, KLRD1, KRTAP9-4, LRP1B, LRRC7, MATN2, MGA, MOSMO, MUC12, MUC16, MUC6, MYH3, NBPF15, OC90, POTEG, PRSS12, RGS6, SGO2, SLC4A10, STK11IP, TTC16, WASF3, ZNF626, ZNF705G, ZNF721

Column: 41467_2018_3987_MOESM6_ESM.xlsx-NKTCL_L04-Gene
Caption: four T-cell prolymphocytic leukemia (T-PLL) patients using identical methods (Supplementary Fig. 1, Supplementary Data **3**)  Supplementary Data 3
Genes (108): ACSM2B, ACTN2, ADGRD1, ADGRF1, ADGRG6, ADGRL3, AFG2A, AHNAK, AHNAK2, ALDOB, ALPK2, APBA2, ARHGEF5, ARL15, ATP7B, B3GALT2, BMP5, CDK5RAP2, CERKL, CGNL1, CHST10, CNKSR3, COL24A1, CPNE3, CR1, CRYGA, CUZD1, DAB2, DDHD1, DEPDC1, DGKD, DYNC1I1, DYSF, ERVW-1, FAT2, FHDC1, FPR1, FRA10AC1, GBA3, GK5, GOLGA6L10, HMCN1, HSPH1, IMPG2, KLHL1, KRTAP9-4, LCORL, LRRC37A3, LRRC43, MAP3K5, MCF2L2, MEIOC, MMP17, MNDA, MSI2, MTRR, MUC12, MUC21, MUC4, MYH2, NAV2, NBPF15, NEB, NOS2, OR11H12, OR7D4, PARM1, PCDH9, PCLO, PDGFRL, PEX12, PLCB2, POLR2B, POTEF, PRAMEF4, PRAMEF6, PRG4, RRAS2, SCAF11, SCAMP5, SCN3A, SCN7A, SDE2, SERPINB12, SF1, SLC24A5, SLC2A3, SLC38A2, SLC45A4, SLC9A3, SNTA1, ST6GALNAC3, SUCLG2, TECTA, TMEM67, TNXB, TOPAZ1, TRIM64B, USP17L2, VCAN, VPS13D, WDR7, WHRN, XRCC2, ZNF234, ZNF780A, ZNF98, ZPBP

Column: 41467_2018_3987_MOESM6_ESM.xlsx-NKTCL_L05-Gene
Caption: four T-cell prolymphocytic leukemia (T-PLL) patients using identical methods (Supplementary Fig. 1, Supplementary Data **3**)  Supplementary Data 3
Genes (97): ACSM2B, ADGRV1, AHNAK2, AKR1C1, AMY2A, APP, BBOX1, BEST3, CAD, CHRM2, CNTN5, COG5, CSMD3, CWH43, DCC, DISP3, DNAH14, DPP10, DPY19L1, DSCAM, FLG, FLT1, HAO2, HBG2, HELZ, HIPK1, HRNR, HYDIN, KCNJ16, KIF2A, LILRA2, LRRTM3, MEIOC, MMS22L, MPP4, MUC12, MUC17, MUCL3, MYO10, MYOF, NBPF10, NBPF8, NMD3, NRG1, NXPE2, OR11H1, OR11H2, OR8B4, OR8H3, OTOGL, PBX1, PCDHGA7, PCDHGA9, PDCL3, PDE3A, PDE3B, PIK3CD, PLEKHG1, PPM1L, PRAMEF6, PRKD1, PYGB, RGS7, RP1, RTN3, SCN3A, SEMA3D, SERINC1, SF3B1, SLAMF9, SOX6, SPATA31D1, SPATA4, SPG11, SRCAP, STXBP5L, TAFA1, TEFM, THSD7A, TIAM1, TMEM232, TMPRSS15, TMT1B, TMTC2, TRIOBP, TXNDC2, TXNRD3, USH2A, USP49, VCP, XYLT1, ZAN, ZEB2, ZNF318, ZNF320, ZNF347, ZNF595

Column: 41467_2018_3987_MOESM6_ESM.xlsx-NKTCL_L06-Gene
Caption: four T-cell prolymphocytic leukemia (T-PLL) patients using identical methods (Supplementary Fig. 1, Supplementary Data **3**)  Supplementary Data 3
Genes (74): ABCC10, ADAMTS9, ADSL, AGAP6, ANKRD36, ARHGAP9, ATP10B, ATP13A5, ATP6AP1, AVPR1B, CCDC198, CFAP47, CHD4, CLASP2, CNOT12, CNTN2, CNTN5, CYLD, CYP2A6, DDX3X, DDX60L, EPS15L1, FLG2, FMO3, GALNT13, GPR137B, GRIA1, HCAR3, HRNR, LRRTM4, MAGEB4, MGAM, MMP1, MRC1, MTUS1, MUC12, MUC16, MUC19, MUC3A, MUC4, NBPF1, NBPF3, NCOA2, NIPSNAP2, NPC1, NRG4, OR5H14, OR8G1, OVCH1, PAK3, PCDHGA12, PDPR, PEG10, PHPT1, PPA1, PRAMEF15, PXK, RBBP8, SLC25A5, SLC8A1, SORCS1, TENM1, TEX13A, TMEM161B, TOX, TRIM23, TRPM8, TUBB8, VPS13D, WDR75, ZFHX3, ZNF318, ZNF761, ZNG1E

Column: 41467_2018_3987_MOESM6_ESM.xlsx-NKTCL_L07-Gene
Caption: four T-cell prolymphocytic leukemia (T-PLL) patients using identical methods (Supplementary Fig. 1, Supplementary Data **3**)  Supplementary Data 3
Genes (67): ADGRL3, AMBRA1, AMPD1, ATP10B, BAZ2B, BMPER, BRINP1, BTBD3, C4BPB, CACNA1D, CDKN2C, CHP2, COA7, COL11A1, COL4A3, CRAT, CTNNA3, CXCL16, DCC, DDX25, DDX3X, DNAH11, DNAH12, EP300, FANCI, FOLH1, GALNTL6, GPR107, HCAR2, HRNR, KDM7A, LIX1, LRP2, MGA, MON2, MUC12, MUC4, MYOF, NAA35, NBPF9, NKAPD1, OR11H2, OR1M1, OSBPL3, PDGFRB, PKHD1, POLR3G, PRAMEF15, PRB2, PTK2, PTPRC, RASGEF1C, RBL1, RCVRN, RPS6KA5, RRH, SERBP1, SHC3, SLC12A5, SLC47A1, SORCS3, SPATA31C1, SUSD4, TBC1D21, TRIM49, ZNF436, ZNF98

Column: 41467_2018_3987_MOESM6_ESM.xlsx-NKTCL_L08-Gene
Caption: four T-cell prolymphocytic leukemia (T-PLL) patients using identical methods (Supplementary Fig. 1, Supplementary Data **3**)  Supplementary Data 3
Genes (78): ABCE1, ABHD4, ADGB, ADGRA3, AHNAK, ALMS1, ANKRD17, ARHGAP42, ARID1A, ATP6V1A, ATRNL1, BIRC2, BRD8, BRD9, CACNA1D, CMAS, COA3, COL4A2, DCHS1, DCLRE1C, DHX30, DPP8, ERBB3, ERBB4, FAM47C, GLCE, GREB1L, GTF2A2, H4C11, HERC1, HLA-A, HMCN1, HRNR, ILDR1, IQCB1, KRTAP1-3, LAMA1, LARP6, LRRC37A, LRRC37A3, LTBP1, MDGA1, MUC4, MYH1, NALCN, NOL3, NPHS2, OGDH, OR4K1, PGS1, PLCH2, PLIN4, PPP1R36, PRB2, PRG4, PSG2, PTPN3, RBM20, RELB, RHO, RNF17, RTTN, SAMD9, SHC4, SLCO2B1, SMARCC2, SPATA31A6, SRGAP3, STON2, TAS2R31, TCHH, TMEM175, TRHDE, UBAP2, USP17L2, ZAN, ZNF578, ZNF804B

Column: 41467_2018_3987_MOESM6_ESM.xlsx-NKTCL_L09-Gene
Caption: four T-cell prolymphocytic leukemia (T-PLL) patients using identical methods (Supplementary Fig. 1, Supplementary Data **3**)  Supplementary Data 3
Genes (78): ACBD5, ALG11, ASIC4, BCHE, BMPR2, BOC, CCSER1, CD4, CDAN1, CFAP47, CHD9, COL1A1, COMP, CRLF2, DDX3X, FAM186A, FAM186B, FAM47C, FHOD3, FUT3, GATA1, HCAR2, HRNR, IGFN1, IST1, ITPR2, KCNK10, KMT2C, KRT33B, KRTAP19-1, LRRTM3, MAPK8IP3, MSR1, MUC12, MUC21, MUC4, MUC5B, MYO3B, MYOF, NBPF11, NBPF3, NPR3, OGN, OR11H12, OR5F1, PABPC1, PABPC3, PARG, PCDHGC3, PDCD1LG2, PLIN4, PLXNC1, POTEI, PRAMEF2, PRAMEF20, PRSS12, RBAK, REG3A, RGPD3, RP1L1, SLC10A2, SLC66A3, SPATA31C1, SPDYE5, SPP2, STAT3, TM4SF1, TMC8, TPPP2, UGCG, UTP20, XIRP2, ZAN, ZNF224, ZNF746, ZNG1A, ZNG1E, ZP1

Column: 41467_2018_3987_MOESM6_ESM.xlsx-NKTCL_L10-Gene
Caption: four T-cell prolymphocytic leukemia (T-PLL) patients using identical methods (Supplementary Fig. 1, Supplementary Data **3**)  Supplementary Data 3
Genes (482): ABCA13, ABCA5, ABCB11, ABCB5, ABCC10, ABI3BP, ACAN, ACBD5, ACE2, ACOX1, ACSS2, ACVR2A, ADGRV1, AGA, AGO4, AKR1B15, ALG10, ANAPC7, ANK2, ANKRD30A, ANKRD36, ANLN, ANO10, ANXA2R, AP3B1, AP3M1, APBB1IP, ARFGEF3, ARHGAP29, ARID1A, ARL13B, ARMCX5, ARSK, ASAH2, ASH1L, ASPM, ATAD5, ATF7IP, ATP11C, ATP12A, ATP13A4, ATP1B1, ATP2A2, ATP2C1, ATP9B, ATXN2, AVL9, AZIN2, BAZ1A, BCLAF1, BIRC3, BLTP3A, BMAL1, BMX, BRCA1, BRINP3, C2orf69, CACHD1, CAMSAP2, CASP8AP2, CATSPERE, CCDC126, CCDC127, CCDC175, CCNE2, CD163, CD163L1, CDK11B, CDKL5, CEACAM21, CEP290, CEP350, CERS5, CFAP206, CFAP299, CFAP44, CFAP46, CHD6, CLASP1, CLCA1, CLCN5, CLTCL1, CMYA5, CNOT10, CNOT6, CNTNAP3B, CNTNAP4, COBLL1, COL12A1, COL21A1, COMMD8, CPA1, CPLANE1, CPS1, CPSF2, CRLS1, CRYZ, CSF2RA, CSHL1, CTNNB1, CUBN, CX3CR1, DCAF1, DCPH1, DDHD2, DDX3X, DDX53, DENND2C, DENND3, DERA, DGKH, DHX9, DLGAP5, DMBT1, DNAH6, DNAH8, DNAI7, DORIP1, DROSHA, E2F5, EGFL6, EHBP1, EID1, EIF2A, ELAC1, ELP2, ELP3, EMC4, EML4, EML6, ENPP5, EP300, EPHA6, ERBIN, ERLEC1, ERO1A, ESYT3, EVI5, EYS, F13B, FANCM, FAR1, FAR2, FAT1, FAT2, FAT3, FAT4, FGF9, FHIP1B, FKBP15, FKBP6, FLG, FLRT3, FLVCR1, FN1, FREM1, FREM3, FRMD4B, FSIP2, FZD4, FZD6, GABRR2, GALNT1, GANAB, GANC, GIGYF2, GLUD1, GLYATL1, GM2A, GMPR2, GPN1, GPR119, GPR141, GRIK2, HAPLN3, HCAR3, HDAC9, HERC1, HIVEP1, HNRNPH2, HORMAD2, HOXC10, HSD3B2, HSPA2, HSPA8, HUNK, HYAL2, IDH1, IFI16, IFNGR1, IFT88, IL23R, INO80C, INTS10, INTS6L, IQGAP1, ITFG1, ITIH6, KBTBD2, KCNK18, KIAA0319, KIAA0586, KIAA0825, KIAA1549, KIF21A, KIF2A, KIR2DL3, KL, KLHL11, KLHL14, KLHL15, KMT2C, KMT2D, KNTC1, KRTAP19-3, LAMP3, LCLAT1, LDAH, LEPROT, LIPG, LIPK, LIPN, LMTK2, LOX, LRIF1, LRP1B, LRP2, LRP4, LRRIQ1, LRRTM2, LTV1, MACF1, MAGEA12, MAGEA6, MALRD1, MAP3K20, MAP3K7, MAST4, MATCAP2, MBD2, MBOAT2, MBTD1, MDN1, MECOM, MED23, MEIOC, MEIS2, METAP1D, METTL25, MGA, MGAM, MIA3, MIMS1, MKI67, MLLT10, MME, MOGAT1, MPDZ, MRPL2, MS4A2, MSL2, MSN, MTA3, MTERF2, MTHFD2, MTMR10, MTREX, MTRF1L, MUC12, MUC15, MUC16, MUC17, MUC19, MYBL1, MYH1, MYH4, MYO1B, MYOF, MYOM1, NAV2, NAV3, NBPF11, NBPF12, NBPF15, NBPF9, NEB, NECTIN3, NEK7, NETO2, NFE2L3, NFIL3, NKRF, NOTCH2, NOXRED1, NPY2R, NRG1, NSD1, NSMAF, NUP153, NUP58, NWD2, OMD, OR13C2, OR2G2, OR2J3, OR2M2, OR4C12, OR4K5, OR4N5, OR5AC2, OR5D13, OR5H2, OR5J2, OVCH1, PAPOLA, PARD3B, PARN, PAXIP1, PCDH15, PCDH18, PCLO, PCM1, PCNX1, PCNX4, PDE6C, PER3, PHF10, PHIP, PHLDB2, PIEZO2, PIK3AP1, PIK3C2A, PLD5, PLEKHH2, PLP1, PLRG1, PNCK, POLR3B, POTEH, POTEJ, PPEF2, PPHLN1, PPP1R12B, PRAMEF15, PRAMEF4, PRG3, PRMT3, PRMT5, PRPS2, PRR14L, PRSS23, PRUNE2, PSG11, PSG2, PSG5, PSG9, PSMG1, PTPRZ1, PUM1, QRICH1, RAB27A, RABEPK, RAI14, RALGAPA2, RANBP17, RBBP5, REL, RELN, RER1, RIMS1, RIPPLY2, RMI1, RNF103, ROBO1, RPRD1A, RTCA, SAMD9, SAMD9L, SCN3A, SCN8A, SEL1L3, SERAC1, SH2D4B, SH3PXD2A, SH3TC2, SLC24A5, SLC25A16, SLC35G1, SLC35G2, SLC39A5, SLC46A2, SLC66A3, SLC9A2, SLFN13, SLITRK3, SLITRK4, SMC1B, SMG6, SMG7, SPATA17, SPATA31A3, SPECC1, SPEF2, SRPRB, STK32A, STK36, STK4, STT3B, SVEP1, SYNRG, SYT16, TAAR8, TAGAP, TANGO6, TAS2R10, TBC1D8B, TBC1D9, TBCD, TCEAL4, TCP11X2, TET1, TF, TFCP2L1, THUMPD1, TICRR, TIMMDC1, TLL1, TLR1, TMC1, TMEM237, TMPRSS12, TNFSF10, TNPO3, TOPORS, TRAF1, TRAPPC11, TRHR, TRPC4AP, TRPM3, TSG101, TTN, TUBA1B, TUBB2B, TYW1B, UGT2B15, USP17L2, USP7, USP9X, USPL1, VARS2, VEGFC, VWF, WNK3, WNT8B, YES1, YTHDC2, ZBTB43, ZBTB8B, ZCCHC18, ZDHHC11, ZFHX3, ZFP37, ZFX, ZNF10, ZNF280C, ZNF429, ZNF439, ZNF451, ZNF460, ZNF549, ZNF560, ZNF564, ZNF57, ZNF573, ZNF615, ZNF620, ZNF652, ZNF700, ZNF792, ZRANB3, ZSCAN5B, ZSWIM5

Column: 41467_2018_3987_MOESM6_ESM.xlsx-NKTCL_L11-Gene
Caption: four T-cell prolymphocytic leukemia (T-PLL) patients using identical methods (Supplementary Fig. 1, Supplementary Data **3**)  Supplementary Data 3
Genes (478): A2M, ABCA13, ABCA8, ABCB1, ABCC10, ABHD6, ACE2, ACOT12, ADAD2, ADAM21, ADAMTS18, ADGRV1, AFF1, AGAP6, AGO4, AK9, AKAP10, AKAP9, AKR1D1, ALG10, ALG13, ALMS1, ALPK1, ANK3, ANKRD17, ANKRD18A, ANKRD30A, ANKRD30B, ANKRD36, ANKS1B, ANTXR2, ANXA6, AP1G1, AP3M1, APC, APPL2, ARHGAP29, ARHGAP35, ARMC12, ARSG, ASPM, ATG3, ATP11B, ATP12A, ATP13A3, ATP2B1, ATP6V1A, ATP7A, B3GLCT, BABAM2, BAZ1A, BIRC3, BIRC6, BLMH, BMAL2, BOD1L1, BRD10, BRIP1, C5orf24, CA6, CACHD1, CAMK1G, CAMSAP2, CAND1, CARD6, CARNMT1, CCDC59, CCDC73, CCL16, CCP110, CCPG1, CCR4, CD22, CD84, CDH9, CDKL2, CEP170, CEP350, CEPT1, CETN3, CFAP263, CGNL1, CHD7, CHD9, CKAP2L, CLASP1, CLINT1, CLTCL1, CMTM7, CNNM2, CNOT6L, CNTN5, CNTNAP3, CNTNAP3B, CNTNAP4, COL11A1, COPA, COPS3, COX8C, CRIM1, CRLS1, CSMD3, CSNK1A1L, CSNK2A3, CSTA, CTSH, CTTNBP2NL, DCAF1, DCBLD2, DCDC1, DCLK1, DCSTAMP, DDB1, DDX53, DENND2C, DENND4C, DEPDC7, DEPTOR, DHX9, DICER1, DIS3, DMBT1, DMD, DMXL1, DNAAF9, DNAH11, DNAH6, DNAJC14, DOCK3, DOCK5, DORIP1, DPRX, DST, DYNC2I1, E2F5, EIF2A, EIF4A2, EPHA6, ERBIN, ERCC6L, ESCO1, EZH2, F8, FAM227B, FAM81B, FARS2, FASTKD5, FAT1, FEM1B, FLG, FLT1, FREM1, FREM2, FRMPD1, FSIP2, G2E3, GABPA, GABRA1, GALM, GALNT13, GALNT3, GANC, GCNT2, GFPT1, GLUD2, GMPR2, GNPTG, GPATCH2, GPN1, GPR155, GPR37, GRIK2, GRIK4, GRSF1, GSPT2, HEATR6, HEPHL1, HERC1, HIP1, HNRNPUL2, HOXC8, HSD17B4, HSPA2, HTR1F, HTR2A, ICA1L, IFI16, IFT70A, IGF2BP2, INSYN2B, IQUB, IWS1, JAM3, KCNK2, KCNU1, KDM4E, KDM5A, KIAA0753, KIAA1549L, KIF14, KIF1B, KLC4, KLHL8, KMT2C, KMT5B, KNTC1, KPNA2, KRTAP19-3, LAMB4, LGR4, LHCGR, LIPA, LIPF, LIPN, LMCD1, LRGUK, LRIF1, LRP2, LRRC37A3, LRRC8C, LRRIQ1, LRRK2, LRRN1, LRRTM2, LTN1, MACF1, MAML2, MAP3K19, MAP3K2, MAP3K7CL, MAP4, MAST4, MBTPS1, MCC, MED23, MEIS2, MEP1B, METAP1, METAP1D, MGA, MGAM, MGME1, MKI67, MKLN1, MMUT, MON2, MSTN, MTERF2, MTHFD1L, MTHFD2, MTRF1L, MUC12, MUC15, MUC16, MUC17, MUC19, MUC5B, MUC6, MYCL, MYH8, NAALAD2, NBEA, NBEAL1, NBPF1, NBPF11, NBPF14, NCOA2, NDC80, NDUFV3, NEB, NEMP1, NES, NFASC, NFIB, NFKBIB, NGLY1, NPAT, NPC1, NPIPA1, NPY5R, NSMAF, NWD1, OGT, OR13C2, OR1L3, OR1Q1, OR2A7, OR4K2, OR4K5, OR4X2, OR52H1, OR52I1, OR52N5, OR5AC2, OR5D13, OR5H2, OR5T1, OR6C1, OR8G5, OTOGL, OVCH1, P2RY14, PAPOLA, PAPPA, PARN, PCDH15, PCDH20, PCDHB15, PCDHB5, PCNX4, PCOLCE2, PDE3B, PDE4DIP, PDIK1L, PDS5B, PGAM1, PHIP, PHTF2, PI4K2A, PIEZO2, PIK3C2G, PLEKHA3, PLEKHH2, POLQ, POTEE, POTEH, PPM1A, PPP1R3A, PPP4R3A, PRAMEF6, PRIM1, PRKAR1A, PRKDC, PRMT3, PRP4K, PRR14L, PSG2, PSG3, PSG6, PTDSS1, PTK7, PTPRB, PTPRZ1, QRICH1, QSOX1, RAB27A, RAB38, RABEPK, RABGAP1L, RAE1, RALGAPA2, RALGPS2, RANBP17, RANBP2, RBM12B, REV3L, RGPD3, RICTOR, RIOK2, RIPPLY2, RNASEH2B, RNF14, RNF157, RNF169, RNF19B, ROBO2, RPS6KC1, RPUSD2, RSBN1, RTRAF, RTTN, RWDD3, RYR3, S100PBP, SAMD9, SARAF, SCGB1D4, SCN7A, SCYL3, SEC61A2, SELENOP, SEMA4F, SENP5, SERPINB2, SHOC2, SKIC3, SLC24A5, SLC26A8, SLC31A1, SLC33A1, SLC46A3, SLC9A2, SLTM, SMARCE1, SMCR8, SMG1, SOWAHB, SPAM1, SPATA20, SPECC1, SPHKAP, SRSF10, SRSF11, SRSF4, SRSF5, ST8SIA3, STAT3, STT3A, SVEP1, SYNE1, SYNE2, TAF15, TAF9B, TCEANC2, TCP11X2, TENM1, TENM3, TEX15, THADA, TLL1, TMC1, TMEM168, TMPRSS11E, TMPRSS7, TNPO2, TRAFD1, TRHR, TRIM22, TRIM37, TRIM58, TRMT1L, TRMT6, TRPT1, TSG101, TSHZ2, TTLL6, TTN, TUT4, TVP23A, UGT1A3, UGT2B15, USH2A, VCAN, VN1R5, VPS13A, VPS13B, VPS13D, VPS50, WDR35, XPC, XPR1, XRN1, YTHDC2, ZFHX4, ZFPM2, ZFYVE16, ZKSCAN8, ZMYM2, ZNF106, ZNF18, ZNF207, ZNF223, ZNF300, ZNF385B, ZNF438, ZNF439, ZNF483, ZNF486, ZNF518B, ZNF644, ZNF667, ZNF678, ZNF695, ZNF700, ZNF709, ZNF750, ZNF836, ZNFX1
